Paper: PMC3724785
Gene lists read by software from the paper's tables and supplementary files (Rummagene). Names were converted to human gene symbols, whatever the organism studied; row order is not kept.

Column: pone.0070077.pdf-0-Unnamed_2
Genes (26): ADM ATP8B3 CHN1 CLCN2 CREBZF DKK1 EIF2AK2 ENTPD4 FIP1L1 HAS3 KCNAB2 MCM8 NEBL PHLDB2 RBFOX2 SERPINB1 SLC50A1 SMURF2 SUCO SYBU SYNPO TJP3 TNRC6C TOX2 UBE2H ZBTB20

Column: pone.0070077.s001.xls-RPKM-Gene_Name
Caption: homozygous KO cells, whereas 77 were only expressed in WT cells (Figure 5B and **Table S1**)  RNA-Seq differential gene expression analysis of the cells before and after knocking out LSD1. (XLS)  Click here for additional data file
Genes (2345): A1CF AARS1 AARSD1 ABCA10 ABCB9 ABCC1 ABCC10 ABCC11 ABCG1 ABHD11 ABHD16B ABI1 ABL2 ABLIM1 ABTB1 ACAA1 ACAA2 ACADVL ACBD4 ACE ACIN1 ACOT13 ACOT7 ACOT8 ACRV1 ACSF3 ACSL3 ACSS2 ACTMAP ACTR1B ACTR3 ACVR1B ACYP2 ADAM10 ADAM11 ADAM17 ADAM22 ADAM8 ADAMTS13 ADAR ADARB1 ADCY3 ADCY6 ADD2 ADD3 ADGRA2 ADGRE2 ADGRF3 ADGRG1 ADGRG2 ADM ADPGK AFF1 AFF2 AGAP1 AGAP2 AGER AGFG1 AGL AGO1 AGO2 AGRN AHI1 AHRR AIF1 AIFM1 AIFM3 AIMP2 AKR1C2 AKT3 ALAS2 ALDH1A3 ALDH4A1 ALDH6A1 ALG11 ALG13 ALKBH2 ALKBH6 ALS2CL ALX3 AMACR AMBRA1 AMDHD2 AMIGO2 AMPD2 AMPD3 AMT ANAPC5 ANK1 ANK2 ANK3 ANKEF1 ANKHD1-EIF4EBP3 ANKLE2 ANKMY1 ANKRD10 ANKRD11 ANKRD16 ANKRD29 ANKRD62 ANKRD9 ANKS1B ANKS6 ANO1 ANO6 ANO9 AOPEP AP1B1 AP1G2 AP3D1 APAF1 APBB1 APBB2 APBB3 APC2 API5 APLP2 APOBEC3C APOBEC3H APOL3 APOO APP APTX ARAP1 ARB2A ARF5 ARFGAP1 ARFIP1 ARFIP2 ARFRP1 ARGLU1 ARHGAP11A ARHGAP12 ARHGAP27 ARHGAP33 ARHGAP9 ARHGDIA ARHGEF10 ARHGEF10L ARHGEF16 ARHGEF19 ARHGEF2 ARHGEF39 ARHGEF7 ARIH2 ARL13B ARMC10 ARMC5 ARMC7 ARMC8 ARMCX5 ARMCX6 ARPC5L ARRB1 ARSB ARTN ASB16 ASB6 ASB9 ASH1L ASL ASPH ASTN2 ASXL2 ATAT1 ATE1 ATF6B ATF7 ATG13 ATG16L1 ATG4D ATG7 ATL1 ATP13A2 ATP1A3 ATP2A2 ATP6V0A1 ATP6V1H ATP7B ATP8A1 ATP8B2 ATP8B3 ATRIP ATXN2L ATXN3 ATXN7 ATXN7L1 AUP1 AURKA AURKB AVPR2 B3GALNT1 B3GNT4 B3GNT9 B4GALNT1 B4GALNT3 BABAM2 BACE1 BACE2 BACH1 BANP BAX BAZ1B BBIP1 BCAM BCAN BCAP29 BCAR1 BCCIP BCL2L14 BCL6 BCLAF1 BCOR BDNF BEND7 BEST1 BEST3 BEX3 BHLHA15 BICDL2 BIN1 BMAL1 BMF BMP1 BMP8B BORCS8-MEF2B BPTF BRCA1 BRD1 BRD3OS BRD4 BRD8 BRD9 BRF2 BRI3BP BRWD1 BTBD9 BTN3A1 BTN3A3 BUB1B BZW2 C15orf40 C16orf46 C1orf167 C1orf226 C1orf74 C20orf96 C22orf23 C3orf18 C6orf120 C6orf52 C6orf62 C9orf72 CA11 CA5B CABLES1 CABYR CACNA1A CACNA1C CACNA1D CACNA1G CACNA2D2 CACNB1 CACNB2 CACNB4 CADPS2 CAGE1 CALCOCO1 CALCR CALD1 CALML4 CAMK1D CAMK2D CAMK2N2 CAMKK1 CAMKK2 CAMTA2 CAND2 CAPN3 CAPRIN2 CAPZB CARD14 CARD8 CARNMT1 CARS1 CASK CASP7 CASP8 CASS4 CAST CATSPER2 CAV2 CBFA2T3 CBX6 CBX8 CC2D2A CCDC107 CCDC120 CCDC125 CCDC134 CCDC142 CCDC148 CCDC22 CCDC66 CCDC68 CCDC7 CCDC78 CCDC85C CCDC88A CCHCR1 CCM2 CCNB1IP1 CCNDBP1 CCNI CCNK CCNL2 CCNO CCNP CCNYL1 CCS CCSER1 CD109 CD209 CD22 CD33 CD4 CD68 CD8A CDADC1 CDC14B CDC23 CDC25C CDC42 CDC42BPG CDC42EP3 CDH23 CDIN1 CDIP1 CDK1 CDK10 CDK20 CDK5RAP3 CDKN2A CDS2 CELF1 CELF2 CELF3 CELF4 CELF5 CELF6 CEMP1 CENPI CENPO CENPP CENPV CEP170 CEP63 CEP68 CEP72 CEP85L CERT1 CES1 CES3 CFAP119 CFAP126 CFAP251 CFAP410 CFAP61 CFAP65 CFLAR CGREF1 CHAC2 CHAMP1 CHD3 CHD8 CHEK2 CHID1 CHMP4A CHN1 CHRDL1 CHRNA5 CHRNB1 CHTF18 CIAO1 CIB1 CIBAR1 CIDEB CIMIP2C CIRBP CISD3 CIZ1 CLASP1 CLCC1 CLCN2 CLCN3 CLCN6 CLDN22 CLDN7 CLDND2 CLK1 CLOCK CNGA1 CNOT9 CNPPD1 CNPY3 CNST COG1 COG5 COG6 COL13A1 COL6A3 COL9A3 COMMD6 COP1 COPG2 COPS9 COQ4 COQ8B CORO6 COX11 CPA5 CPB2 CPEB3 CPED1 CPNE1 CPNE7 CPSF7 CPT1C CRACR2A CRB3 CREBRF CREBZF CRELD1 CREM CRHR1 CRK CRYZ CSDE1 CSF1 CSGALNACT1 CSKMT CSMD3 CSNK1A1 CSNK1D CSNK1E CSNK2A1 CSNK2A2 CSRP1 CSTPP1 CTAGE9 CTDSP1 CTIF CTNND1 CTNS CTRL CTTN CUEDC1 CUL7 CUX1 CXADR CXXC5 CYB561 CYBC1 CYLD CYP3A5 CYREN D2HGDH DAB2IP DAG1 DAZAP2 DBF4B DCAF1 DCAF11 DCAF17 DCAF4 DCAF8 DCLRE1C DCPS DCTN1 DCTN4 DCTN5 DCUN1D1 DDA1 DDHD1 DDHD2 DDI2 DDR1 DDX31 DDX3X DDX5 DEF8 DENND1C DENND2B DENND2D DENND4A DEPDC5 DESI1 DET1 DGCR2 DGCR8 DGKZ DGLUCY DHRS4L2 DHRS9 DHX35 DHX8 DIAPH3 DIDO1 DIP2A DIP2C DKK1 DLG2 DLG3 DMAC2 DMAC2L DMBT1 DMKN DMPK DMTF1 DMTN DMXL2 DNAI7 DNAJB7 DNAJC14 DNAJC19 DNAJC30 DNAJC5 DNASE1L1 DNHD1 DNM2 DNMT3B DOC2A DOCK5 DOCK8 DOK3 DOK4 DOLK DOP1A DPAGT1 DPF1 DPH5 DPM2 DPP7 DPP8 DRC8 DROSHA DSE DSN1 DST DTL DTNA DTNB DTNBP1 DTX2 DTX4 DUS1L DUSP4 DUSP5 DYNC1LI2 DYNLL2 DYRK1A DZIP1L E2F5 ECD ECHDC2 ECI2 EDC4 EFCAB5 EFHC1 EFNA2 EGF EGFR EGR2 EHBP1 EHD4 EHMT1 EIF2AK2 EIF2B5 EIF3A EIF4A2 EIF4E2 EIF4E3 EIF4ENIF1 EIF4G1 ELAC2 ELAPOR2 ELF1 ELF2 ELK3 ELL3 ELMOD3 ELN ELOA2 ELP5 ELP6 EMC4 EMD EMILIN2 EML3 ENAH ENGASE ENO2 ENOSF1 ENPP2 ENSA ENTPD1 ENTPD2 ENTPD4 ENTPD5 ENTPD7 EOLA1 EPB41 EPB41L1 EPB41L2 EPC1 EPHA1 EPN1 EPS15L1 EPS8L3 ERBIN ERC1 ERCC1 ERCC2 ERCC4 ERCC6 ERLIN2 ESR2 ESRP2 ESS2 ETV1 EVI5L EWSR1 EXO1 EXOC1 EXOC3 EXOC6B EXOC7 EXOSC7 EXT2 EYA3 EYA4 EZH2 F12 F8 F8A1 FAAH FADS3 FAM120AOS FAM135A FAM13B FAM13C FAM149A FAM168A FAM184A FAM186B FAM193B FAM20A FAM217B FAM221A FAM3A FAN1 FAS FASTK FASTKD4 FBF1 FBLIM1 FBLN2 FBP2 FBRSL1 FBXL13 FBXL15 FBXL5 FBXL6 FBXO22 FBXO25 FBXO41 FBXO44 FBXW5 FCHO1 FCMR FEM1B FES FGD1 FGF1 FGFR1 FGFR2 FGFR4 FGFRL1 FHIP1B FHIP2B FHL1 FIP1L1 FKBP10 FKBP11 FKBP14 FKBP5 FLAD1 FLNB FMNL3 FMO5 FN1 FNBP1L FNDC5 FNDC8 FOSL2 FOXN3 FOXO6 FOXP2 FOXP4 FRAS1 FRK FRMD5 FRMD6 FRS2 FSD1L FSTL5 FUCA2 FUS FUT8 FXR1 FXYD3 FYN FYRD1 FZD6 FZR1 G3BP1 G3BP2 GABPB1 GAD1 GALNT5 GAPDHS GAREM2 GART GAS2L1 GAS6 GASK1B GATA2 GATM GBA1 GCAT GCH1 GDF11 GDNF GDPD2 GGA1 GGA3 GGT1 GGT5 GH2 GHDC GHRL GIGYF2 GIPC1 GIT2 GK GK3 GLA GLB1 GLB1L2 GLG1 GLYAT GLYCTK GMPPB GNA11 GNAQ GNAS GNB1L GNB3 GNE GOLGA3 GOLGA4 GOLGA8A GOLGA8B GORASP1 GPAT4 GPATCH11 GPATCH2L GPBP1 GPC3 GPI GPM6B GPR137 GPR157 GPR161 GPR27 GPR62 GPRC5A GPX4 GRAMD1A GRB10 GRB2 GREB1 GRHL3 GRIA4 GRIN1 GRIPAP1 GRK4 GRM8 GRWD1 GSDMB GSR GSTCD GTSE1 H2AB1 H2AC19 H2AZ2 H3C15 HACD2 HACL2 HAGHL HAP1 HAPSTR1 HAS3 HASPIN HCN3 HDAC7 HDAC9 HEATR1 HEATR6 HEPH HERC3 HES6 HEXA HFE HHAT HIKESHI HIP1 HIPK3 HIVEP3 HM13 HMBOX1 HMCES HMGA1 HNF4A HNRNPA0 HNRNPA1 HNRNPDL HNRNPK HNRNPU HNRNPUL2 HOMER3 HOXB6 HPCAL1 HPD HPGD HPS1 HRAS HRH2 HSBP1L1 HSD11B1L HSD17B1 HSD3B7 HSF1 HSF4 HSH2D HSPA4 HSPA4L HTATIP2 HTR4 HYAL1 HYDIN HYI HYLS1 ICA1L ICAM3 ICMT IDS IFNAR2 IFRD2 IFT122 IFT140 IFT20 IFT38 IFT56 IFT74 IFT81 IGF1 IGSF1 IKBKB IKBKE IKBKG IKZF2 IL11RA IL16 IL17RC IL17RE IL18BP IL1RAP IL32 IL4I1 ILF3 IMPA1 IMPDH1 INCENP ING4 INO80B INPP4A INPP5J INS-IGF2 INTS14 INTS8 INTS9 INTU IP6K2 IQCK IQCN IQSEC1 IQSEC2 IRAG1 IRF5 IRF6 ISYNA1 ITGA7 ITGAE ITGB1 ITGB4 ITIH5 ITPK1 ITPR1 ITSN2 JAK1 JMJD1C JMJD7-PLA2G4B KANK2 KANK3 KANSL1 KANSL1L KAT2A KAT8 KATNAL2 KATNIP KBTBD4 KCNAB2 KCNG1 KCNH2 KCNH3 KCNH6 KCNIP2 KCNMA1 KCNMB3 KCNN4 KCNQ1 KCP KCTD15 KCTD17 KDM1A KDM2A KDM2B KDM4C KDM5C KDM5D KHDC1 KHK KHNYN KHSRP KIAA0040 KIAA0319 KIAA1217 KIF13A KIF18B KIF21A KIF22 KIF24 KIF2A KIF7 KIF9 KIFC3 KIRREL1 KIRREL2 KLC4 KLF8 KLHDC4 KLHL17 KLHL2 KLHL27 KLHL36 KLHL5 KLK12 KLK6 KLLN KMT2E KNOP1 KPNB1 KRIT1 KRR1 KRTAP5-1 KRTAP5-2 KSR1 KTN1 KYAT1 L1CAM LAMA4 LARGE2 LARP4 LAS1L LAT LCOR LDB1 LDB3 LDHA LDHAL6B LEKR1 LENG9 LEPROTL1 LETM2 LFNG LGALS3 LGALS3BP LGALS8 LGR6 LILRB5 LIMA1 LIMCH1 LIMD2 LIMK2 LIN54 LITAF LIX1L LMF1 LMNTD1 LMO7 LNX1 LOC102724197 LPAR2 LPAR3 LPAR6 LPCAT1 LPCAT4 LPIN3 LPP LRCH1 LRIG1 LRP10 LRP3 LRP8 LRRC14 LRRC20 LRRC23 LRRC24 LRRC27 LRRC3 LRRC34 LRRC8D LRRFIP1 LRSAM1 LRTOMT LSS LTBP1 LTBP3 LTBP4 LTK LY6K LYNX1 LYRM2 LZIC MACF1 MACROD1 MACROD2 MACROH2A1 MADD MAGEA2 MAGED4B MAGI1 MAGIX MAMLD1 MAN1A1 MAN1A2 MANEAL MAP2 MAP4K4 MAP7D2 MAP7D3 MAPDA MAPK10 MAPK11 MAPK12 MAPK15 MAPK8IP3 MAPKAP1 MAPRE2 MAPT MARCHF2 MARCHF9 MARF1 MARK2 MARK3 MARVELD3 MASP1 MASTL MAT2A MATCAP1 MAVS MBD1 MBD6 MBNL1 MBNL3 MBOAT7 MBP MCAT MCF2L MCM4 MCM7 MCM8 MCMBP MCMDC2 MCPH1 MCTP2 MDN1 MECOM MECP2 MED11 MED23 MED28 MED8 MEF2A MEF2C MEF2D MEIS2 MEIS3 MEN1 MEOX1 METAP1D METRN METTL2A METTL2B METTL5 METTL6 MFHAS1 MFSD1 MGAT5 MGMT MGRN1 MIA2 MIA3 MIB2 MICAL1 MICAL2 MICAL3 MICALL2 MID1 MIER1 MIGA1 MINDY1 MITF MKNK1 MKRN2 MLH1 MLKL MLLT6 MLXIPL MMP24 MOB1A MOCS1 MORC2 MOSPD3 MOV10 MOV10L1 MPEG1 MPG MPND MRE11 MRGBP MRM1 MRO MROH1 MROH6 MROH7 MROH8 MRPL4 MRPL52 MRPL55 MRPS14 MRPS25 MRRF MRTFA MSH5 MSI2 MSL1 MSL3 MSLN MST1R MTCH1 MTCL2 MTCP1 MTF2 MTFR1 MTFR1L MTG1 MTG2 MTHFSD MTIF2 MTMR1 MTMR10 MTMR11 MTMR2 MTMR3 MTNAP1 MTX3 MUC1 MUC3A MVP MXD3 MXI1 MXRA8 MYB MYBPC1 MYD88 MYH14 MYLK MYNN MYO1B MYO1E MYO3B MYO7A MYOM3 MYRF N4BP2L2 NAA16 NAA60 NAB2 NABP2 NACA NACC2 NADSYN1 NAF1 NANOS1 NAP1L4 NAP1L5 NAPRT NARF NAT14 NAV1 NAV2 NAXD NBEAL2 NBPF15 NCALD NCAM1 NCBP3 NCF2 NCOA3 NCOA4 NCOR1 NCOR2 NDOR1 NDUFA10 NDUFA13 NDUFAF5 NDUFS2 NEB NEBL NECAB3 NECAP2 NECTIN3 NEDD1 NEDD4L NEIL1 NEK11 NEK6 NELFCD NEO1 NEU3 NF2 NFASC NFAT5 NFATC1 NFATC2 NFATC3 NFATC4 NFIA NFIB NFIC NFKB2 NFKBIB NFKBIL1 NFKBIZ NFRKB NFYC NGLY1 NHLRC2 NHSL1 NIF3L1 NIN NIPA2 NISCH NIT1 NIT2 NKAPD1 NKIRAS2 NLRP1 NLRP12 NLRP2 NLRP3 NLRP7 NME7 NMRK1 NOL3 NOP9 NOS3 NOSTRIN NOTCH4 NPFF NPHP1 NPNT NPTN NR1D1 NR1H3 NR1I3 NR3C1 NR4A3 NR6A1 NRG1 NRP1 NRXN1 NSD2 NSD3 NSUN2 NSUN3 NSUN5 NT5C NT5C3A NT5DC1 NTRK1 NUDT16 NUDT18 NUDT3 NUDT5 NUDT6 NUP188 NUP50 NUP62CL NUP98 NUSAP1 OAS2 OBSL1 OCIAD1 ODF2 ODF2L OGT ONECUT3 OPN3 OR2A4 OR51B4 ORAI2 ORC1 ORMDL3 OSBPL5 OSBPL6 OSBPL9 OSCAR OSGEPL1 OSMR OTOF OTOG OTUD4 OTX1 P2RX5 P2RX7 P2RY6 P4HA1 P4HA2 P4HTM PABIR2 PABIR3 PABPC1L PABPN1 PACS1 PACSIN2 PAF1 PAICS PALLD PALM2AKAP2 PAM PAN2 PANK1 PAQR6 PARD3 PARP8 PATZ1 PAX2 PAX6 PAXBP1 PAXX PBRM1 PBX2 PBX3 PCBP4 PCCA PCGF1 PCGF2 PCGF3 PCNT PCNX2 PCOLCE PCYT1A PCYT2 PDCD6 PDE11A PDE1C PDE2A PDE4DIP PDE6B PDE7A PDE8B PDE9A PDF PDGFA PDHA1 PDLIM2 PDLIM5 PDPR PDZD8 PEDS1-UBE2V1 PEX10 PEX19 PEX2 PEX5 PGAM2 PGAP2 PGAP4 PGM3 PHAF1 PHC1 PHF10 PHF14 PHF20L1 PHF21A PHF21B PHF6 PHF8 PHKA1 PHKB PHLDB1 PHLDB2 PHTF2 PHYHD1 PIAS4 PICALM PIDD1 PIEZO1 PIGH PIGO PIGT PIK3CB PIKFYVE PIMREG PIP4K2B PIP4K2C PIP5K1A PITPNC1 PJA1 PKD1 PKIB PKM PKP3 PLA2G4C PLA2G7 PLAC8 PLAGL1 PLB1 PLCB4 PLCH1 PLD3 PLEKHA4 PLEKHA5 PLEKHG4 PLEKHG5 PLEKHH1 PLEKHH2 PLEKHM1 PLEKHN1 PLEKHS1 PLIN3 PLIN4 PLK1 PLP1 PLPPR2 PLS3 PLSCR3 PLSCR4 PLXNA3 PMFBP1 PML PMS1 PNPLA6 POC1A PODXL POFUT2 POGZ POLDIP2 POLG2 POLH POLL POLN POLR1E POLR2C POLR2E POLR3D POLR3H POMGNT1 POMT1 POPDC3 PORCN POT1 POU5F1B PPAN-P2RY11 PPARD PPHLN1 PPIE PPIP5K1 PPL PPM1A PPOX PPP1R12B PPP1R13B PPP1R21 PPP1R3D PPP1R3F PPP1R7 PPP1R8 PPP1R9A PPP1R9B PPP2R1B PPP2R5C PPP2R5E PPP3CC PPP4R3A PPP6R3 PPTC7 PQBP1 PRAME PRDM10 PRDM15 PRDM2 PRDM7 PRELID2 PREPL PRICKLE4 PRMT7 PROM1 PRPF18 PRPF40B PRR5-ARHGAP8 PRR5L PRRG1 PRRT4 PRSS16 PRSS21 PSAPL1 PSG1 PSIP1 PSKH1 PSMA1 PSMB7 PSMC3IP PSMD1 PSMD11 PSMD13 PSMD14 PSMD6 PSMG4 PSRC1 PTAFR PTBP3 PTEN PTGES2 PTGR1 PTHLH PTK2B PTP4A2 PTPA PTPMT1 PTPN12 PTPN13 PTPN20 PTPN22 PTPN6 PTPRA PTPRE PTPRG PTPRN2 PTPRS PTPRU PUDP PUF60 PUM1 PWP1 PXN PYCR2 QKI QRICH1 QSOX1 QTMAN QTRT1 RAB17 RAB27A RAB29 RAB34 RAB3A RAB3D RAB3IP RAB40C RAB4A RABGEF1 RABL2B RABL6 RAC3 RAD17 RAD23B RAD51 RAD51D RAD54L RAE1 RAI14 RALGAPA2 RALGPS1 RAP1GAP RAP1GDS1 RAPGEF6 RAPH1 RARA RASA4B RASAL1 RASAL2 RASGEF1A RASGRP3 RASGRP4 RASSF3 RASSF5 RASSF7 RASSF8 RAVER2 RBBP5 RBBP8 RBFOX1 RBFOX2 RBL1 RBL2 RBM12B RBM15B RBM18 RBM25 RBM28 RBM3 RBM47 RBM8A RBMS2 RBMS3 RBMX RBPJ RCAN3 RDH13 RDM1 RECQL5 REG4 REPS1 RETSAT REX1BD RFNG RFPL2 RFX3 RFX4 RGL2 RGL4 RGMB RGP1 RGPD5 RGS12 RGS3 RGS4 RHOT1 RHPN1 RIBC1 RIC1 RIF1 RILPL1 RIMKLB RIMS2 RIOX2 RIPOR2 RMDN2 RMND5B RNASEH2A RNF121 RNF138 RNF169 RNF170 RNF185 RNF19B RNF213 RNF32 RNF40 RNF41 RNF44 RNPC3 RNPEP RO60 RPAP3 RPE RPE65 RPGRIP1L RPN2 RPP30 RRAGC RRBP1 RREB1 RSF1 RSPRY1 RSRC2 RTBDN RTEL1 RTKN RTN3 RUBCN RUFY2 RUFY3 RUFY4 RUNDC3A RUNDC3B RUNX2 RUSC1 S100PBP SACK1G SAMD3 SAMD4A SAMD4B SAMD8 SAMHD1 SANBR SAT1 SAXO6 SCAF4 SCAMP2 SCAPER SCARF1 SCMH1 SCN2A SCN3A SCN5A SCN8A SCOC SCP2 SCUBE2 SCYL2 SDC1 SDCBP SDHC SEC14L1 SEC14L4 SEC23IP SEC31A SEC31B SEC61A2 SELENOW SEMA6C SEPHS1 SEPTIN5 SEPTIN8 SERINC4 SERPINB1 SERPINB8 SERPINE2 SET SETD4 SETDB1 SETDB2 SEZ6L2 SF1 SFI1 SFTPC SFXN3 SGCE SGK3 SGO2 SGSM3 SH2B1 SH3BP2 SH3D19 SHANK3 SHBG SHKBP1 SHMT1 SHMT2 SHOX2 SHPRH SHROOM1 SIGLEC10 SIK2 SIN3B SINHCAF SIRAL1 SIRAL2 SIRT2 SIRT5 SKA2 SKIL SKP2 SLC10A3 SLC11A2 SLC12A4 SLC12A6 SLC13A3 SLC16A1 SLC16A5 SLC17A9 SLC18A2 SLC19A1 SLC1A3 SLC22A17 SLC23A3 SLC24A4 SLC25A19 SLC25A26 SLC25A28 SLC25A35 SLC25A37 SLC25A39 SLC25A46 SLC25A5 SLC25A51 SLC26A1 SLC26A5 SLC26A6 SLC29A2 SLC2A5 SLC30A5 SLC30A6 SLC30A7 SLC35F3 SLC35H1 SLC37A4 SLC38A6 SLC39A13 SLC39A14 SLC39A6 SLC39A8 SLC41A3 SLC45A4 SLC48A1 SLC4A3 SLC4A4 SLC4A5 SLC50A1 SLC52A2 SLC52A3 SLC5A10 SLC5A2 SLC5A6 SLC66A1 SLC6A16 SLC6A2 SLC6A8 SLC6A9 SLC7A11 SLC7A2 SLC7A6OS SLC9A3 SLC9A6 SLCO5A1 SLFN5 SLX9 SMAD1 SMAD2 SMAD6 SMAD7 SMARCA4 SMARCA5 SMARCAD1 SMCR8 SMG5 SMG7 SMPD4 SMURF2 SNAPC3 SNAPC5 SNCG SNN SNRPE SNX1 SNX12 SNX14 SNX16 SNX21 SNX29 SNX7 SNX8 SOCS7 SOD2 SORBS2 SORBS3 SOX6 SP110 SPATA20 SPATA2L SPATA33 SPATS2L SPDYA SPEG SPG11 SPG21 SPG7 SPINT1 SPIRE1 SPMIP6 SPNS1 SPON2 SPOUT1 SPRED3 SPRING1 SPRN SPSB3 SPTBN1 SPTBN2 SPTBN4 SPTLC2 SREBF2 SRGAP2 SRMS SRPK3 SRPRA SRPX SRR SRRM2 SRRM5 SRSF1 SRSF10 SRSF11 SRSF5 SRSF7 SS18L1 SSBP3 ST3GAL3 ST7 ST7L STAG2 STAMBP STARD3 STARD4 STAT3 STAU1 STAU2 STEAP2 STIM1 STIM2 STIMATE STK11 STMN1 STN1 STON1-GTF2A1L STOX1 STRADA STRBP STRN STT3B STX10 SUCO SUGCT SULF2 SULT1A3 SULT1A4 SUMF1 SUMF2 SUN1 SUPT20H SUPT3H SUPT7L SVIL SVIP SYBU SYCE1 SYCE1L SYK SYN2 SYNCRIP SYNE1 SYNE2 SYNJ1 SYNPO SYNRG SYT17 SYTL2 SYTL5 SZT2 TACC2 TAF1C TAF1D TAF3 TANC1 TANGO2 TAOK1 TAPBP TAPBPL TASOR TATDN1 TATDN3 TBC1D15 TBC1D16 TBC1D22A TBC1D31 TBC1D5 TBCK TBXAS1 TCAF2 TCAIM TCF12 TCF3 TCF7 TCF7L2 TCIRG1 TCOF1 TCTN1 TDRD3 TDRKH TEAD4 TEDC1 TEDC2 TENM1 TENT4A TERF2 TESK2 TET2 TEX10 TEX2 TEX35 TFCP2 TFDP2 TGFBRAP1 THAP7 THRA THRB THYN1 TIAL1 TIMCC TIMM23B TIMM44 TINAGL1 TIPARP TIRAP TJAP1 TJP2 TJP3 TK2 TLCD5 TLE1 TLE2 TLE5 TMC5 TMCC1 TMED8 TMEM102 TMEM120A TMEM127 TMEM129 TMEM130 TMEM184A TMEM184B TMEM198 TMEM200B TMEM203 TMEM216 TMEM243 TMEM25 TMEM255B TMEM38A TMEM43 TMEM44 TMEM52 TMEM63A TMEM67 TMEM8B TMEM91 TMEM94 TMEM97 TMLHE TMOD1 TMPRSS4 TMT1B TMUB2 TNFAIP1 TNFRSF10A TNFRSF10C TNFRSF19 TNFSF12-TNFSF13 TNIK TNK1 TNK2 TNNT1 TNNT2 TNNT3 TNPO2 TNPO3 TNRC18 TNRC6B TNRC6C TNS2 TNXB TOM1 TOM1L1 TONSL TOP6BL TOR1AIP2 TOR2A TOX2 TP53 TP53BP1 TP53I11 TP73 TPD52 TPD52L1 TPM1 TPM3 TPO TPRA1 TRAF3 TRAF3IP2 TRAF4 TRAK1 TRAPPC13 TRAPPC2L TRAPPC9 TRIM13 TRIM17 TRIM2 TRIM23 TRIM32 TRIM39 TRIM44 TRIM5 TRIM56 TRIM6-TRIM34 TRIM66 TRIM7 TRIOBP TRIQK TRMT1 TRMT2B TRNAU1AP TRO TRPM2 TRPT1 TRPV1 TRPV4 TSC1 TSC2 TSC22D4 TSEN2 TSEN54 TSGA10 TSLIG3B TSPAN17 TSPAN18 TSPYL1 TSPYL6 TSR2 TSSK2 TTC13 TTC14 TTC21A TTC39B TTI2 TTK TTLL10 TTLL3 TTN TUBD1 TUBGCP3 TUBGCP4 TUBGCP6 TUG1 TULP4 TUT7 TXNDC11 TXNL1 TXNRD3 TYMP UBA1 UBA2 UBAP2L UBE2C UBE2D3 UBE2H UBL4A UBN1 UBP1 UBR5 UBTF UBXN11 UCK2 UCN UGT8 UHMK1 UHRF2 UNC45A UNC5B UNK UNKL UPK1A UPK3B UQCC1 UQCC6 UQCRB USP14 USP16 USP3 USP33 USP36 USP4 VAMP4 VANGL1 VARS1 VARS2 VASH2 VAV2 VCF2 VEPH1 VIPAS39 VKORC1L1 VPS13A VPS26B VPS33A VPS35 VPS52 VPS53 VRK2 VTI1B VWA5A WAC WASF2 WASHC2C WDR20 WDR31 WDR33 WDR4 WDR44 WDR47 WDR48 WDR54 WDR55 WDR73 WDR88 WDR90 WHR1 WHRN WIPI2 WLS WNK1 WNT9A WTAP WWC2 XPNPEP1 XPNPEP3 XRCC4 XRRA1 YAP1 YBEY YIF1B YIPF2 YIPF6 YTHDF2 YY1 YY1AP1 ZBED3 ZBTB11 ZBTB20 ZBTB21 ZBTB35 ZBTB37 ZBTB45 ZBTB7A ZC3H11A ZC3H14 ZC3H18 ZDHHC12 ZDHHC16 ZDHHC20 ZDHHC23 ZEB1 ZFAND1 ZFAT ZFP64 ZFTRAF1 ZFX ZFYVE27 ZFYVE28 ZKSCAN8 ZMAT3 ZMIZ2 ZMYM2 ZMYM3 ZMYND11 ZMYND8 ZNF100 ZNF107 ZNF117 ZNF134 ZNF138 ZNF142 ZNF177 ZNF182 ZNF185 ZNF197 ZNF200 ZNF207 ZNF226 ZNF268 ZNF280D ZNF281 ZNF3 ZNF37A ZNF384 ZNF415 ZNF428 ZNF438 ZNF446 ZNF493 ZNF496 ZNF513 ZNF517 ZNF551 ZNF566 ZNF573 ZNF577 ZNF607 ZNF610 ZNF611 ZNF619 ZNF623 ZNF641 ZNF644 ZNF646 ZNF653 ZNF687 ZNF689 ZNF692 ZNF721 ZNF780A ZNF800 ZNF827 ZNF83 ZNG1A ZNG1F ZNHIT3 ZPR1 ZSCAN31 ZSWIM9
